Paper: PMC9996325
Source: Rummagene, which extracts columns of genes from supplementary tables. Genes are given as human symbols even where the study used another organism, and not in the table's order.

Column: fimmu-14-1075970.nxml--GeneSymbol
Caption: with respect to controls, of which 13 were upregulated and 13 were downregulated ( **Table 2**)  The detailed information of the differentially expressed circRNAs in fulminant type 1 diabetesEPSTI1VN1R1RBCK1ARHGAP10ABCA3RBM26FGGYCD83SAMD8QSER1SMIM19ZNF267YWHAGANAPC1P1SEC13GPT2UCHL1WWC2TMF1VPS33ACRKLPRKDC
Genes (21): ABCA3, ARHGAP10, CD83, CRKL, EPSTI1, FGGY, GPT2, PRKDC, QSER1, RBCK1, RBM26, SAMD8, SEC13, SMIM19, TMF1, UCHL1, VN1R1, VPS33A, WWC2, YWHAG, ZNF267
